Paper: PMC4451428
Gene lists read by software from the paper's tables and supplementary files (Rummagene). Names were converted to human gene symbols, whatever the organism studied; row order is not kept.

Column: v1.xml-Table_2-PTPs
Genes (13): ACP1, CDC14A, DUSP10, DUSP23, DUSP3, PTPN1, PTPN11, PTPN14, PTPN2, PTPN3, PTPN5, PTPRF, UBLCP1
